Paper: PMC9061726
Gene lists read by software from the paper's tables and supplementary files (Rummagene). Names were converted to human gene symbols, whatever the organism studied; row order is not kept.

Column: 41467_2022_30120_MOESM5_ESM.xlsx-Sheet1-Unnamed_5
Caption: human homology were selected based on a DIOPT homology score of ≥2. Of these, **1**  Supplementary Data 1
Genes (87): ACE, ADA2, ADAMTS12, ADAMTS9, ADAMTSL3, AGRN, ANGPTL2, ANGPTL3, ANGPTL5, ANGPTL7, ANOS1, APOB, APOD, APP, BMP1, BMP2, BMP6, C3, CCN2, CFH, CHIT1, CLEC9A, COL15A1, COL4A5, COMP, CPB1, CRHBP, EDA, EGF, EYS, FAM8A1, FBLN2, FBN3, FGA, FGF20, FGL1, FRRS1, FSHB, FST, GLIPR1, GLIPR1L1, HSPG2, IGF1R, INHBA, INS-IGF2, LAMB2, LAMC1, MANF, MMP14, MMP25, MUC4, MUCL1, NTN1, OTOG, PAPLN, PDGFA, PEBP1, PI16, PPIB, PRADC1, PXDN, REG4, SDC2, SEMA3A, SLIT2, SMOC2, SOD3, SPARC, SPINK2, SPOCK3, SPON1, SPON2, TAC1, TENM4, TGFB1, TGFB3, TGFBI, THSD4, TIMP2, TINAGL1, URM1, WIF1, WNT1, WNT5B, WNT6, WNT7B, WNT9B

Column: 41467_2022_30120_MOESM10_ESM.xlsx-Fig_6k_Suppl_Fig_6-Unnamed_8
Genes (7): CSF3, CXCL1, CXCL10, IL13, IL4, IL5, IL6
